Paper: PMC9547805 (part 7 of 7)
Source: Rummagene, which extracts columns of genes from supplementary tables. Genes are given as human symbols even where the study used another organism, and not in the table's order.

Column: 401_2022_2497_MOESM5_ESM.xlsx-DEGs_cerebrum_vs_spinal_cord-genes
Caption: Suppl. Table 4 Differential expression of region-specific genes in control astrocytes (XLSX 222 KB)
Genes (585): ACO2, ADM, HK2, CD99, NR3C2, SYNPO2, ACTG1, PLCB1, ARHGEF26, ATP9A, SNX25, SPRED1, HIP1R, PLEKHA5, RHOB, PFKP, SLC1A4, SESN3, TENM3, VAV3, RNF182, PREX2, CPE, LDLRAD4, CDC42BPA, CAMK4, NKAIN3, ITGB4, NRXN1, NFASC, PRKCE, GNAQ, STK32A, CD81, HSPA1A, MDGA2, ZBTB20, ASTN1, DHRS3, CAMK2D, ABCC3, NOS1AP, KCNQ3, SH3RF1, SH3GL2, SLCO1C1, PYGB, KIF1A, NTNG1, DNAJB1, WWOX, HSPB1, TRMT9B, TMTC2, GRID2, HTRA1, SLC39A12, SLC6A11, EGFR, MAP1B, MAN1C1, INPP4A, DYNC1I1, SEPTIN7, TF, ABHD2, NLGN4X, RAP1GDS1, AKAP13, SQSTM1, RHOQ, CCDC85A, DNAJC1, SLC8A1, WDR49, HES1, PARP8, ME1, EYA1, GSE1, PSAP, CTNNA2, SPTAN1, MAP3K20, ATP6V0A1, DGKZ, AKAP12, CERS6, PABPN1, INTU, BAIAP2, BCL6, KPNA3, APC2, DPF3, BRINP3, MOXD1, TENM4, MEGF10, ZNF98, CRACD, ITGA7, NCKAP5, GLI3, CAST, CABLES1, ACTB, SLC39A11, TIMP3, ALCAM, ID2, PDZD2, MAGI1, FBXL7, LYPD6, DLG5, MT-CO3, FAM171B, ECE1, TSHZ2, CBLB, ARHGEF4, ABCA1, BNC2, TLE1, TTN, SND1, CADPS, ZFHX4, CAPZB, SRRM2, PDE8A, PDE4D, PHACTR1, PABPC1, EMX2, ARHGAP12, HSPA1B, LMO3, NALF1, TNIK, PLEKHG1, ITSN1, HYDIN, PAX3, ANKFY1, FTH1, TBC1D1, ADAM22, PTAR1, PATJ, PCSK6, RAB10, ERBB4, EPB41L2, SGIP1, MAX, SMARCA2, TOX, CRYAB, CACNA1B, FNBP1L, RAMP1, PDE3B, SUN1, PCGF5, EFNA5, CC2D2B, RGS20, SPON1, LGI1, BHLHE40, CIRBP, STXBP5L, FRMPD4, CLU, MICAL3, RASGEF1B, VGLL4, TAFA1, NRXN3, PPP2CB, RHOJ, SHISA6, KIAA0319, EML6, TOGARAM2, GALNT13, ARMH4, SEPTIN9, GALNT15, ENTREP1, VCAN, RETREG1, CHD9, SEL1L3, DLC1, TCF25, AKAP6, GJB6, FGF1, KBTBD12, DDAH1, CAMK1D, PFKFB2, ROR1, FRMPD2, C1orf198, SRPX, PTMA, GABRA2, BCR, WASF3, HSPB8, NSUN6, KCNT2, TRPM3, MAST4, ZNF638, NLGN1, ABLIM1, MARCHF3, SLC25A29, CALN1, PDZRN4, ABI3BP, ARHGAP24, CKB, CACNA2D3, DNAH7, DCLK1, OPA1, CDH20, DCLK2, CCDC14, GRIA4, SYTL4, EPHA6, SFMBT2, CLDN10, MT-ND1, OLFM2, PHYHD1, LCNL1, STOM, ARHGEF12, OSBPL6, MAT2A, RPL41, OSBPL11, SNX9, PDGFRB, COL8A1, TMOD2, KCND2, MGLL, CDC42EP4, PRKAR2A, DDIT4, GPC5, ACSBG1, DKK3, ANKS1B, AHNAK, FGD4, NEO1, CADM1, CHST11, KALRN, SPARC, H3-3B, COL5A3, CDH4, MYO10, TRDN, FGL1, DGKG, ITPKB, STXBP5, SLC24A4, ARHGAP5, OGFRL1, SPOCK2, RGS6, GNA14, ANKDD1A, BOC, ZNF83, TENM2, GRM3, STK17B, FRY, ZMIZ1, ADD3, C8orf34, WNK2, ATP2C1, ZBTB7C, GPM6A, DENND2B, ANKRD28, OXR1, ABI2, DNER, PHACTR2, NALCN, MT-ATP6, OSBPL9, SLC14A1, GSN, MAML3, HS3ST5, CTXND1, RORA, ESRRG, CTNNA3, RIMKLB, CACNA1C, DLG2, KIAA1217, CHPT1, MT-ND2, TSC22D4, SDC2, SEMA3B, PSD3, GMPR, RIMS1, SNCAIP, MAPT, PMP2, PCED1B, WSB1, NFIB, CARMIL1, UGP2, POFUT3, COL16A1, MMD2, POU6F2, NPAS2, SORL1, ABR, UPF3A, MERTK, PALM, SMAD9, SLC35D4, SLC35F1, MOB3B, IGF2R, RFX4, GFPT2, RNF19A, LSAMP, PRKX, DAAM2, ATXN10, ZDHHC14, GABRB1, DPP10, ZNF665, CADM2, EFEMP1, ZBTB16, NFIX, WWTR1, DNM3, TMEM135, PADI2, C1orf21, TENM1, PLA2G4C, SLC24A3, ST6GALNAC5, AEBP1, SCD, ADGRL3, STOX1, DLGAP1, PER1, C3orf70, TOB2, TIAM1, FOXK1, C2CD2, MAP4K4, LAMA2, TMEM108, KIAA0930, ABI1, CSGALNACT1, CTNNA1, FOXG1, INPP4B, PRKAG2, NR4A1, NSMF, P4HA1, DZIP1, CACNB2, MYO16, PPP1R9A, GRIA2, UNC5C, C2orf72, LRP1B, PEBP1, AQP1, SOX5, SMURF2, TPD52L1, CSRP1, ZFAND5, PLXNA2, ZNF609, MIDN, TNR, ACADVL, SLC1A2, KSR2, GYG2, STON2, HADHB, MYO6, PHYHIPL, ELOVL2, PPP1R12B, ADCY1, SRGAP1, SERPINI2, ZFP36L1, PBX3, LINGO1, SLC3A2, TUBA1A, CPAMD8, SLC30A10, ST3GAL6, TMEM178B, CLYBL, PLEC, TBC1D22A, RAB11FIP3, CLEC16A, NRP1, TCF7L1, PDE4DIP, ADGRV1, COL23A1, CYB5B, SNRNP70, TMEM132B, DSCAM, FAM184A, ASPH, USP54, EPHB1, SLC1A3, UNC5D, ADAMTS9, LUZP2, RGS12, ZFP36L2, SRPX2, MSI2, DPYSL3, NOL4, SYNE1, BRINP2, SLC15A2, DCAKD, TUBB2B, WIF1, ZNF277, RNF213, LMNA, DPP6, SPATS2L, STIM1, ANO6, PPM1E, HMGCLL1, KNOP1, CALCRL, ASAP2, TNC, GPC6, LRRTM4, PTPRG, DIAPH2, MAP7, GPD2, GREB1L, NHSL1, NMT1, MT2A, SEMA6D, PPP1R1B, GRAMD2B, RANBP3L, KAZN, HSP90AA1, MASP1, RGS7, PRMT2, PFKFB3, ADAMTS17, MYRIP, ANGPT1, RYR3, GAPDH, CYP7B1, CLIP2, BMPR1B, RASSF4, RERG, PHF21A, PCDH17, VMP1, IFFO2, GNG12, EPB41L1, KCNIP4, FREM1, TMSB4X, AHCYL2, TRIM9, PKM, SNED1, NCAN, SLC38A1, MEF2C, LRRC49, BAG3, SFXN5, PLXDC2, STIM2, SGCD, FREM2, WDR17, MT-ND4, HS6ST3, SLCO3A1, ASAP1, PURA, PKD1, FLRT2, SLC44A1, F3, MT-CO1, SCG3, GABRG1, HS2ST1, SVIL, KCNN2, EBF1, HRH1, FMNL2, GRIK4, NAV2, ZNF704, BICC1, SORCS2, PITPNM2, LRRC3B, WDR11, UBC, IFITM3, MT-CO2, UST, MYLK, ROBO2, ETNPPL, JUN, APP, RORB, ADGRB3, LHX2, LMNTD1, PTN, PIK3CB, PDLIM3, TESK2, LRMDA

Column: 401_2022_2497_MOESM5_ESM.xlsx-DEGs_cerebellum_vs_spinal_cord-genes
Caption: Suppl. Table 4 Differential expression of region-specific genes in control astrocytes (XLSX 222 KB)
Genes (720): KCND2, TENT5A, BOC, BRWD3, RABGAP1L, SEMA6A, FGFR1, UNC13C, ENOX1, LDLRAD4, TMEM108, PBXIP1, CAMK4, GRIA2, GLIS3, GABRG3, BTBD8, TRDN, ZMIZ1, SLC35G2, ANKDD1A, ZFP36L2, XYLT1, TENM1, MAP7, GRAMD2B, PIK3CB, ZFP36, TBC1D22A, CA8, PTPRM, NAV2, TENM2, STK32A, SLC9A9, SESN3, CADPS2, KNOP1, AP3B1, LUZP2, ARHGEF10L, GFPT2, CNKSR2, EFEMP1, WLS, CD99, NEDD4L, HMBOX1, NHSL1, PLEKHA5, HPSE2, LAMA4, GPM6A, EAF2, ANOS1, WWTR1, NKAIN2, ATP8A1, ABR, MAP2K6, GPI, GJB6, VAT1L, DECR1, WDR17, ZFYVE28, NCAN, SFXN5, MYO1E, CLDN10, MIDN, FYN, MT-CO1, DPYSL2, ARHGEF28, GPHN, SON, GPD2, ATXN10, DLC1, KALRN, DCLK2, RAP1GDS1, SYMPK, TUT4, ZBTB1, DOK5, SLC14A1, KPNA5, MEGF9, CAMK1D, NCKAP5, LAMA2, TESK2, MAN1C1, NRG3, CABLES1, PJA2, LRCH1, BNC2, DPY19L1, PKD1, DPF3, RGCC, COL21A1, ITPK1, MT-ND4, SEPTIN4, NWD1, ARAP2, TNRC6A, REV3L, SOX5, PREX2, PRP4K, ZDHHC21, PDE7B, DAAM1, KAZN, PURA, ZFHX3, CPE, FGD6, SLC15A2, TNR, PLCH1, RERE, STARD13, ABTB2, UNC5C, LDLRAD3, PHIP, C2CD2, DPY19L3, PPP1R12B, HSPB1, HSPB8, PYGB, ME1, RAB11FIP3, LGI4, JMJD1C, PPFIA2, PADI2, SUN1, FUT8, TRMT9B, SLC3A2, AMER2, FGFR2, GDAP1, RNF38, TOX, ARHGAP29, GNA12, AFF1, PHF21A, PAM, NLGN4Y, TCF25, FBXL7, NBPF14, SLC35F1, CNTN5, CACNA2D3, SMARCA2, CTXND1, ARHGEF4, CHL1, PRKCE, EYA2, NDRG4, RAPH1, GABRB1, RNPC3, LDB2, KDM2A, PTCH1, UBAC2, WASHC4, NKAIN3, ADAMTSL1, SPATS2L, KIAA1549L, ECE1, APOLD1, SLC4A4, SNX25, KIAA1328, PER1, NTRK2, MYLK, PDE4D, PDE5A, ITGA6, UGP2, RNF182, POFUT3, LUC7L3, PFKFB2, NSMF, DPYSL3, STK17A, GRM5, ZBTB7C, CLYBL, FSTL5, NFASC, SLC1A2, RHOJ, ARL17B, TIMP3, UPP2, PHACTR3, NLGN1, GYG2, MT-ND2, NSUN6, STXBP5, DMD, ETV6, RNF217, GMPR, PTMA, TPST1, ADGRB3, DPP6, DCLK1, TOB2, ZFP36L1, NDRG2, SLC44A1, LRRC49, AOPEP, SH3PXD2B, NR4A1, ROR1, ADGRG1, SHROOM3, SERPINE2, VAV3, SDC2, DGKG, BMP2K, LMBRD1, FGD4, GRIP1, C3orf70, FHOD3, FLRT2, AKAP6, B4GALNT4, CNTN1, AQP4, IGFBP7, MCC, HS6ST3, KIAA1217, BMPR1B, CLEC16A, GADD45B, WASF2, ADAM22, PDLIM5, RAB4A, PARP8, BRINP3, ELP4, AEBP1, ZBTB20, PAMR1, ZSWIM5, SORBS1, ZFAND5, KANK1, EYA1, SLC6A11, KPNA3, SYT9, ACTB, PALLD, RFX4, LAMA1, NEO1, BCAS3, STXBP5L, VGLL4, NR2F1, TMT1A, ID2, PLEC, TOGARAM1, KANSL1L, TET2, AHNAK, DDAH1, TRPM3, PIBF1, WWOX, CAST, ATP6V0A1, SH3GL2, PALM, STOM, AGT, CPAMD8, RFTN2, DDIT4, ADARB2, MT-ND1, ANKFN1, FRMD4A, RNF150, PTPRD, TCF12, HSP90AA1, SRPX2, SPTAN1, CACNA1C, FRMPD4, PFKP, GPC6, DAAM2, PDE4DIP, ADGRL3, LCNL1, ZSCAN5A, IRAG1, NLGN4X, DIPK2A, CADM2, PDGFRB, CAPZB, CMTM4, PDZD2, PLP1, TMOD2, CDH10, SLC24A4, PHF14, NEK7, RGS7, SQSTM1, ABHD2, DPP10, WASF3, PCCA, AKAP9, SGCE, REEP3, SNRNP70, TOGARAM2, WWC1, CFAP70, CALM1, SERGEF, DGKZ, ADAMTS9, PTPRZ1, CCDC6, ANGPTL4, FREM2, DCHS2, ITGA7, GALNT13, PSD3, FAM162A, PIK3C2A, PCSK6, GLG1, NFIX, PSAP, ADCY2, EEF2K, HP1BP3, RFTN1, ZNF536, KCNT2, LRRC7, RORB, PCDH17, RBPMS, HLCS, GALNT15, CADPS, SLC8A1, TSHZ2, CACHD1, ASTN2, LGR4, TBL1XR1, ASAP1, TLE1, SLC30A10, SYNPO2, ID4, ZNF609, ANKRD6, GABRA2, NOL4, PLCB1, CDK14, CACNA1E, MACF1, DLGAP2, NFIB, ESRRG, PNISR, DST, DCBLD2, ACSBG1, THRB, CAMTA1, CLASP2, RPS6KA2, UTRN, CERS6, PKD2, SLC24A3, SORL1, ENTREP1, ALDH1A1, MEGF10, PDXK, C11orf58, SLC25A18, CACNB2, LNPEP, ZNF423, PAX3, ARFGEF2, UBE2E3, SCAMP1, MT2A, NASP, DOCK7, PHACTR2, ITPKB, MAT2A, GRID2, DLGAP1, MT-ATP6, AKT3, PLXNA2, TMEM150C, SIMC1, CSMD3, ANKS1B, WNK2, SEPTIN9, RGS20, ZEB2, RGMA, PTCHD1, BCL6, SYT17, SGIP1, ANK2, NPAS2, LIN7A, INPP4A, ABI2, CAMKMT, SGK3, MYO6, SPON1, CDC14A, MEIS1, PFKFB3, RERG, FGF14, AQP1, MT-CO2, MSI2, CNTNAP3B, ABI1, SPOCK3, PPP2R2B, NOS1AP, USP39, MAP4, SLC7A2, ZDHHC20, ARHGAP26, TAB2, RNF19A, BHLHE40, IGF2R, ZNF83, ANKFY1, FRMD5, SMTN, SLC1A3, VOPP1, KCNIP1, USP54, ASIC2, PLEKHH2, PMP2, SCRN1, KLF12, NTNG1, AHDC1, ITGB4, PPP2R2C, CHD9, SERINC5, CPNE8, SEC14L1, PTN, PER3, CACNA2D1, DLG2, ZFPM2, OSBPL11, SNCAIP, PKM, SCLT1, ZNF98, PRKAG2, CCDC85A, ADCY8, VCAN, GAPDH, HIBADH, FZD3, DDX3X, FOXO1, STIM1, CPQ, BTBD7, GABRG1, ZNF521, RUNX1T1, BRINP1, SESTD1, DHRS3, SPRED1, IFFO2, CDH20, TTN, ST6GALNAC3, HIP1R, PRKX, EZR, SEMA3B, DCAKD, TNC, LRP1B, CAMK2G, POU6F2, GRIA4, PDE3A, PTPRG, GAS7, U2SURP, RPL41, GAB1, ERI3, STAT3, ACO2, BMPR1A, CFAP47, TJP1, RAB10, FOS, WBP2NL, PDE4B, NALF1, CPT1A, RALGAPA2, MDGA2, SLC35D4, KSR2, SLC22A15, SLC25A29, PCDH9, TRIM9, TENM3, KCNJ16, PRKAR2A, PRDM16, AKAP7, LMNA, PHLPP1, ERBIN, CARMIL1, SYNE1, C1orf198, PPP1R3C, PCSK5, CLIC4, DLG5, SPAG16, TENM4, IFITM3, BCR, OGFRL1, SCD, HSPA1B, ZFHX4, UBC, ROBO2, HEPN1, C8orf34, MAOB, ETV1, SSBP2, ABI3BP, BAIAP2, FAM168A, ABLIM1, MMD2, MBP, ATP10B, ADM, MASP1, FAM184A, FTH1, RGS6, MT1X, UST, RASA1, PELI2, SEPTIN7, GPBP1L1, GRM3, NRXN3, CLIP2, UBAP2, PCGF5, PRUNE2, CDC42BPA, BCAT2, SOBP, MTSS2, GREB1L, ST6GAL1, CTNNA1, DSCAM, STOX2, FARP1, APP, SH3RF1, SLCO3A1, LRRTM4, NAV3, EGFR, GLUL, APPL2, SAMD12, SMAD2, PHYHD1, KCNN3, AHCYL2, MBTD1, MACROD2, MARCHF3, ATP9A, SCD5, DKK3, MFAP3L, KCNN2, SCMH1, SCG3, MAGI2, FHIT, COG5, KIF21A, ABCC3, NCAM2, MAP2, NEGR1, CDHR3, NR3C2, INPP5F, FKBP5, LPIN1, LINGO1, PABPN1, MGAT5, CRACD, RHOQ, MCF2L2, SLC39A11, BAG3, ARRB1, CHST9, DGKB, ZBTB16, DHRSX, ST3GAL6, NEK1, GSE1, MARCKS, LRRC8A, KCNIP4, GRID1, ELMO1, PPM1B, LMO3, ZNRF3, CNN3, SDC4, NRCAM, MEIS2, FAT3, ELOVL2, ARHGAP31, PCED1B, HK2, DYNC1I1, DNAJB1, ARHGAP5, WDFY2, NEBL, GRIA1, SNAP25, PPP2CB, PDLIM3

Column: 401_2022_2497_MOESM7_ESM.xlsx-DEGs_cerebrum_vs_cerebellum-
Caption: Suppl. Table 6 Ligand–receptor analysis of Bergmann glia and Purkinje cells (XLSX 64 KB)
Genes (147): LRMDA, LAMA2, FOXO1, NDRG2, ADGRV1, PDZRN4, STON2, FGF14, STON1-GTF2A1L, TSC22D4, ZFHX4, GREB1L, SLC4A4, DMD, ABCA8, TMEM132C, PHACTR1, IGFBP7, NKAIN3, TNR, MAOB, SEPTIN4, ABCC9, CTNNA2, PCSK6, DPP6, MAGI1, ZDHHC14, SLC25A17, CHN1, MAP2K6, CALCRL, GNA14, SCG3, CSGALNACT1, TRPM3, RNF19A, STK17A, FUT8, GABRG3, TMEM132B, LDLRAD3, ARHGAP26, DNM3, LRCH1, SLC38A1, FGFR2, GRIA1, CTNNA3, ADAM22, AHCYL2, UST, ZNRF3, ST3GAL6, TMEM108, USP6NL, PLEKHH2, MEIS2, NLGN1, FBXL7, PPFIA2, COL23A1, TMOD1, PBX3, UTRN, NOS1AP, SEMA6D, GRM5, PATJ, TUBB2B, TBC1D1, SH3GL2, DPYSL2, ME1, TNC, TOGARAM2, THRB, XYLT1, AFF1, SYT17, ESRRG, PRTG, SND1, ADAMTSL1, FLRT2, KIAA1217, PAX3, TENM1, ARHGEF28, KCND2, LCAT, MYO16, RGCC, SPOCK3, GRID2, VAT1L, WDFY2, PLCB1, NALF1, PAPLN, GALNT13, RERGL, RANBP3L, NRP1, S100B, SELENOP, EPHB1, HS6ST3, MCC, TMSB10, TMTC1, GRIA4, TLN2, PHACTR3, DPP10, CADM1, AMER2, PRDM16, CKB, GPD2, ZNF704, SLC1A2, BRINP1, NRXN1, EMX2, TRMT9B, ALDH1A1, FSTL5, SHISA6, KCNN2, GABRG1, NCKAP5, MOB3B, EBF1, EFNA5, ALCAM, TPD52L1, PREX1, ABTB2, PDZD2, PDE4D, KANK1, STARD13, SMTN, ATP10B, TMTC2, STK32A

Column: 401_2022_2497_MOESM7_ESM.xlsx-DEGs_cerebrum_vs_spinal_cord-genes
Caption: Suppl. Table 6 Ligand–receptor analysis of Bergmann glia and Purkinje cells (XLSX 64 KB)
Genes (35): PTN, DDIT4, FAM184A, SYT1, CABLES1, EBF1, PAX3, GRM3, RHOJ, RORB, SLC1A2, GPC5, KCND3, ABCA8, CADM2, NOS1AP, CTNNA3, ME1, ADGRV1, NRXN1, ADM, GNA14, UNC5C, GLYATL2, PDZRN4, TMOD1, TRDN, ALDH1L1, CTNNA2, MOB3B, CNTN1, DGKB, EMX2, UBC, ZNF98

Column: 401_2022_2497_MOESM7_ESM.xlsx-DEGs_cerebellum_vs_spinal_cord-genes
Caption: Suppl. Table 6 Ligand–receptor analysis of Bergmann glia and Purkinje cells (XLSX 64 KB)
Genes (309): NLGN4X, MYO5C, SLC16A9, ID3, ARHGEF28, FAM184A, EFHD1, ROBO2, TPI1, CALM1, THRB, PDE4D, CORO2B, LIN7A, NDRG4, NOL4, PLCE1, VSNL1, PAMR1, DPP6, GPT2, VWA3B, CACNB2, KCNIP4, PPFIA2, TOX, RNF150, GAS7, SKAP2, FXYD1, DLGAP1, SLC6A11, HSPB8, PADI2, SMTN, MFGE8, NEBL, FSTL5, EPB41L4A, TOB1, NCAM2, LDHB, SLC35F1, RALGPS2, XKR4, PDE4DIP, ECE1, PLEC, PLEKHA5, SLCO3A1, ADAMTSL1, SLC24A4, FLRT2, GPD2, MAP2, VAT1L, CHST11, BRINP3, AMER2, TMEM108, TSHZ2, LRRC7, MMD2, RGCC, ITPKB, RIMS1, VIM, GFAP, PSD3, SLC24A3, GABRG3, IL17D, C2CD2, IGFBP7, CD109, C8orf34, KCNT2, ZNF98, CKB, EGFR, CHST15, XYLT1, SHROOM3, PDE4B, ITPK1, ALCAM, INPP5F, MEGF10, NKAIN4, DUSP1, GRM3, COL21A1, LPAR1, ABCC3, UBAC2, COL23A1, RNF182, GRIA2, SLC15A2, AGT, APLNR, UTRN, SULF1, TEX2, GALNT13, ALDH1A1, MAP2K6, GLYATL2, KANK1, ARHGAP31, SNAP91, ESRRG, L3MBTL4, ZEB2, FRMD4A, EPB41L3, SNCAIP, TENM1, RNF19A, PREX2, SERPINE2, CARMIL1, ATP10B, KSR2, PTPRJ, C3, FRMD5, NAV3, RANBP3L, TRDN, BHLHE40, GRID2, COL4A5, SCG3, WASF3, FGFR2, SLC8A1, COX7C, TTLL7, CCDC85A, DMD, SLC1A2, CDC14A, SEPTIN9, CTNNA2, DLC1, USP6NL, MEIS2, RYR3, GRAMD2B, ATRNL1, DGKZ, PTPRZ1, OSBPL11, CADM2, LGALS3, MSRA, BMPR1B, SPRED1, ABLIM1, DLGAP2, PLEKHH2, GABRA2, RGS20, TNC, DPY19L3, CPNE8, SNAP25, LDLRAD3, DOCK10, BTG2, FGF13, SEMA3D, SLC20A2, PRKAG2, PLPP3, GRIA1, IGFBP5, TOB2, CACNA1E, TSPAN7, CHL1, PCSK6, GFPT2, CNTN1, LDLRAD4, NCKAP5, AOPEP, SLC1A3, SPRED2, CABLES1, PLEKHA2, LCAT, KAZN, SH3RF1, TMEM163, STOM, AQP1, CYP2J2, PTN, STK17A, GRM5, CRIM1, ALDH1L1, CLDN10, ARHGAP29, ABTB2, PHYHD1, RFTN1, VCAN, ASAH1, KCNIP1, CAMK4, CACHD1, P3H2, ADCY8, SYT1, CACNA2D3, ATP5F1E, AHNAK, FBN1, TMTC1, PRKX, MASP1, GALNT15, GRIA4, SORCS3, RHOJ, SLC35D4, REEP3, PTPRD, GABRB1, UBC, MYLK, UNC5C, DPYSL2, WLS, NLGN1, MYO16, FOXO1, ST6GALNAC3, ADGRB3, DPF3, DPP10, VAV3, DGKG, ME1, MYO6, MBP, FGF14, LRRTM4, GLUL, MDGA2, NFASC, ARHGEF4, ROR1, ITGBL1, DCHS2, ADGRL3, SEPTIN4, PAX3, PPP3CA, PTCHD4, ELOVL2, MAT2A, PLP1, MAN1C1, TRIM9, ADM, PTPRG, SPOCK3, PFKFB2, EYA2, SYNE1, PLEKHG3, OSBPL6, LRP1B, DDAH1, AGAP1, LGI4, GPM6A, DAPK1, ETV1, DDIT4, STARD13, WFS1, UGP2, ABCC1, CRMP1, PRDM16, LRCH1, SEPTIN7, SAMD4A, CACNA1B, CPAMD8, AHCYL2, DGKB, SLC44A1, B3GAT2, GRIK1, ST6GAL1, CERS6, PKIA, MYBPC1, SLC30A10, RORB, DKK3, DLG2, ABCC4
